Paper: PMC6200634
Gene lists read by software from the paper's tables and supplementary files (Rummagene). Names were converted to human gene symbols, whatever the organism studied; row order is not kept.

Column: v1.xml-Table_1-Gene
Genes (19): PFN1, EVL, MYO5A, ATP2A2, PDIA3, GRB2, DYNLL1, ITK, EFHD2, RAF1, ELMO1, RPL22, VAV1, ANXA1, TLN1, DOCK2, PSMC4, PTPN11, CAPN1
